Paper: PMC4686535
Source: Rummagene, which extracts columns of genes from supplementary tables. Genes are given as human symbols even where the study used another organism, and not in the table's order.

Column: pone.0145458.s006.xlsx-S2_Table-Unnamed_2
Caption: proteins in the HA-HLA-A68 isolations by LC-MS/MS and their relative abundances are shown in **S2 Table**  Peaks Studio 7 data from LC-MS/MS analysis of HA-HLA-A68 interacting proteins following background subtraction.(XLSX)  Click here for additional data file
Genes (32): ACTB, C6orf58, CALR, CASP6, CCT6A, DAD1, DDOST, EEF2, GANAB, HSPA5, HSPA8, HSPB1, LMAN2, MAP1B, MLEC, P4HB, PDIA3, PDIA6, PIGK, PON2, RCN1, RCN2, RPN1, RPN2, SDF2, SELENOF, STT3A, TAP1, TAP2, TAPBP, TMX1, UBB

Column: pone.0145458.s009.xlsx-S5_Table-Unnamed_2
Caption: Proteins identified in both US2-3xHA (S1 Table) and HA-HLA-A68 (S2 Table) LC-MS/MS analyses.(XLSX)  Click here for additional data file
Genes (21): CALR, CCT6A, DAD1, DDOST, HSPA5, HSPA8, HSPB1, LMAN2, MLEC, P4HB, PDIA3, PDIA6, PIGK, RCN2, RPN1, RPN2, STT3A, TAP1, TAP2, TAPBP, TMX1
